Paper: PMC11632572
Gene lists read by software from the paper's tables and supplementary files (Rummagene). Names were converted to human gene symbols, whatever the organism studied; row order is not kept.

Column: DYS-31-e1797.nxml-TABLE_4-Factor_loadings_One_factor_solution; DYS-31-e1797.nxml-TABLE_4-Unnamed_3; DYS-31-e1797-s001.pdf-2-Items; DYS-31-e1797-s001.pdf-8-Observed; DYS-31-e1797-s001.pdf-9-Observed
Genes (9): ADCY1 ADCY2 ADCY3 ADCY4 ADCY5 ADCY6 ADCY7 ADCY8 ADCY9
